Paper: PMC8523066 (part 2 of 6)
Source: Rummagene, which extracts columns of genes from supplementary tables. Genes are given as human symbols even where the study used another organism, and not in the table's order.

Column: pcbi.1009459.s010.csv--Unnamed_35
Caption: **S4 Table**  The DICE Clusters.The gene clusters derived from the DICE dataset created by the GECO metric.(CSV)  Click here for additional data file
Genes (90): CYTIP, RAB21, MAP3K20, FRK, EPHX2, ATF6, ACTR3C, SORBS3, RIPK2, THBS3, XPNPEP2, PI4KB, ABHD12, IFNG, DRC4, C5, SLC35E4, ABCB6, MAP4K1, ATP11C, TMEM33, ZP1, NECTIN1, ACIN1, CENPB, MRPL44, PIGT, LZTR1, NDUFA1, FOSB, DRC9, COP1, POGLUT2, EEF1AKMT3, FLCN, HIP1, TMCC2, NFIC, TRIM45, MOXD1, PTCD1, RPL34, JUND, TGFB1, FBXO30, APOBEC3F, CRYBB1, CDK5RAP1, MTMR4, ZNF391, TDRD1, TMEM214, DBT, IZUMO4, APEX1, SRSF3, PRCC, C6orf62, MAP1LC3A, PRKAB2, FIGNL1, TECTA, WASL, ANKH, ARFGAP1, B3GAT2, CUBN, SLC44A5, SEC23A, TF, WASF2, TUBB2A, SERINC3, FKBP1A, HCN2, CPEB3, GTF2B, MOGS, CLEC11A, HCFC2, ACSS2, RBM19, FUS, ZNF85, ASF1B, EEF1A2, SYT11, C2orf42, FBXO24, TLNRD1

Column: pcbi.1009459.s010.csv--Unnamed_36
Caption: **S4 Table**  The DICE Clusters.The gene clusters derived from the DICE dataset created by the GECO metric.(CSV)  Click here for additional data file
Genes (90): BCL2L14, IAH1, ARFRP1, AFTPH, PRDX5, SRRD, JHY, SNPH, LAMTOR3, SNU13, PEX7, WDR83OS, ATP1A3, POLI, SLC67A2, ESS2, TRIM7, NEURL2, PUM3, GRK4, SLC39A3, DMAC2L, ZNF451, PRXL2A, STK4, PIGL, PLCH2, NUFIP2, SCO1, TMEM205, RPGRIP1, NEFH, USP3, GIMAP4, ZNF142, AMMECR1, IL36R, SLC24A2, PNPLA7, ABHD17B, ITGB3BP, NR1I3, SHOC2, SPIN1, HDGF, RHOXF1, RECQL5, PANK2, SLC17A3, ANKRD27, SERINC1, TSPAN2, SUB1, S1PR1, LYRM1, RAB2B, PCBD2, ZFP36, MRPS14, MPST, GEMIN2, HSD17B7, CDK5RAP3, RGS17, PIP5K1B, FSCN3, B4GALNT3, SCNN1A, NRBP1, PANK1, SNRPC, MRPL51, KLHL22, RASSF7, ABHD17C, STX7, ACOT8, TIAM1, MED23, IFT46, PIGM, REG4, F11R, SMG7, KCND1, CAMKK2, RCOR1, SASH3, TRPS1, CH25H

Column: pcbi.1009459.s010.csv--Unnamed_37
Caption: **S4 Table**  The DICE Clusters.The gene clusters derived from the DICE dataset created by the GECO metric.(CSV)  Click here for additional data file
Genes (90): SLC25A1, PPP2CA, TSHB, MDFIC, OGDH, TMEM219, HSP90AA1, MCAT, PLS3, TRIM32, HIP1R, OSGEPL1, SLC17A1, SH3D19, FAM161B, RPS13, SLC25A17, RGP1, PQBP1, CABIN1, SENP6, PLEKHA1, ACP4, TTC5, TPM3, COX16, CYP2J2, TBC1D10A, BICRAL, VPS26A, YWHAH, MRPS9, PRG4, PRKACB, MESD, CSTF1, ULBP1, POF1B, SLC37A3, CSRNP1, PLPPR2, ATP5F1B, EMD, ABL2, SMNDC1, IRAK3, AKAP10, SLC25A52, PKDREJ, MTCH2, DHX58, PPP1R7, BNIP3L, PIANP, USF1, ERMP1, MTMR8, CD99L2, DPYSL2, DNASE2, MEA1, CDCA3, DNAJC1, SF3B4, HPGDS, PCNX4, DCAF8, UBIAD1, ODAD1, ARHGEF11, HSD17B1, MOV10, CBX1, C4BPB, ZNF576, FBXL4, VWA8, HSDL1, POR, COL4A4, DEPDC7, VSIG1, DNMBP, MTAP, CLSTN1, SPECC1, HMOX1, RNASE1, CCDC6, CLK4

Column: pcbi.1009459.s010.csv--Unnamed_38
Caption: **S4 Table**  The DICE Clusters.The gene clusters derived from the DICE dataset created by the GECO metric.(CSV)  Click here for additional data file
Genes (90): AARS2, ATP1A4, ARHGEF39, ARMC8, DSC1, PRKAR1A, ANP32E, TPH1, VAV3, DNM1, FANCC, PTGES3, FAAP24, LFNG, MRPL18, DTWD1, WNT1, PTP4A1, LYPD3, ARVCF, RUNX2, CERS2, KLF16, NELFCD, DHRS12, S100A1, FNDC3A, PPIL2, RIT1, CASP2, ERBIN, MASTL, ACP5, TFR2, MCM4, DNAAF1, ACOT2, KAT2A, PROSER1, ANGPT4, C9orf78, KIDINS220, TFEC, SRRM1, MOCS1, PIK3CD, TXN, MT2A, RAD51C, PLPP2, MAP3K8, GMFG, ADA2, MKRN1, STT3B, ARG2, PSMC3IP, MFNG, MTF2, STIM2, PPP6R2, NLRC4, SLAMF1, SYNGR3, ELMO3, CLINT1, TEX10, FOXRED2, RAP2A, SLC11A2, SPCS1, VRK1, STIL, RNF43, NFKBIE, BCL2L2, PARP1, BTN3A3, MEF2C, SH2B3, GLE1, CDK16, N4BP1, GNPNAT1, KLHL2, ITFG2, SLC71A1, MMD, NPR2, NT5DC4

Column: pcbi.1009459.s010.csv--Unnamed_39
Caption: **S4 Table**  The DICE Clusters.The gene clusters derived from the DICE dataset created by the GECO metric.(CSV)  Click here for additional data file
Genes (90): BST2, ZNF215, WDR59, APOA2, LRFN3, ATP8B1, VAC14, WSB1, LMF2, TMEM254, GYS2, ZNF706, CTCF, ENSA, BBX, AP1S1, WFS1, ARHGEF4, DUSP5, ARMC1, ETNK2, NNT, AP4B1, ATAT1, FASLG, RRBP1, ADAMTS4, TMEM115, RNF8, ANKRD12, IQCE, SGCA, GPN3, COPZ1, CDCA8, MSTO1, RIPK1, NUCB1, EZH1, CMTM6, CAPRIN2, SUPT20H, TADA1, COPS5, DTX1, POU2F1, PICK1, SYTL2, SLC1A1, NUP85, DHRS4, KAZALD1, LNPEP, SNX25, TAS2R3, DCTN4, NR1D1, POLR3H, CD200R1, PRR4, CBL, ZNF141, MICALL1, VHL, TIMM9, HOXA5, POMZP3, YPEL1, PDZD11, MTUS1, TXNDC9, ACD, PCOLCE, PROSER2, WDR55, TUBB1, ELOF1, TNFRSF14, CLIP1, NR3C1, TFCP2, ACOT11, RNF6, LUC7L3, LRRFIP2, ALG14, UBASH3A, E2F1, BZW1, ADGRG6

Column: pcbi.1009459.s010.csv--Unnamed_40
Caption: **S4 Table**  The DICE Clusters.The gene clusters derived from the DICE dataset created by the GECO metric.(CSV)  Click here for additional data file
Genes (90): AFDN, DIPK1A, PIGC, CYREN, EEF2K, COQ10B, PLCD3, MANBA, CEP89, GEMIN5, ANXA1, PDE4DIP, CD3G, ZMYM6, CPVL, LRP2BP, PSPN, PDCD10, IFT81, ANGPTL6, TOMM40L, QPRT, TBCB, INTS12, HIPK3, AKAP3, RPGRIP1L, EFHD2, SLC39A11, KLRG1, CCDC134, TRPV4, TUBGCP4, BLTP3B, CYP2D6, CDC50A, SLC25A36, CORO2A, H2AZ2, ARSA, PANK4, AKNA, PTGS1, ATP6V1G1, RDH10, RANGRF, LDHB, MAP1S, JTB, HNRNPLL, PRDM5, RAP1GAP2, HCFC1R1, TAS2R4, KALRN, RILPL2, IMPDH1, DESI1, SLC35D4, COL19A1, SYNGR1, ABCC1, AVL9, AAMP, RNMT, RFC5, GINS4, DPYSL4, TUSC2, PPARG, RSPH4A, CCND3, HNRNPR, CAMSAP2, DBNL, FZD3, FOXRED1, TTI1, ANXA7, WDR48, NAPSA, MSH3, PDZD2, KCNK6, TMEM200A, GOLPH3L, OGN, TPI1, NAV1, PRRG2

Column: pcbi.1009459.s010.csv--Unnamed_41
Caption: **S4 Table**  The DICE Clusters.The gene clusters derived from the DICE dataset created by the GECO metric.(CSV)  Click here for additional data file
Genes (90): TBC1D9, INTS6, ABHD11, IRAK2, CNST, CDC42BPA, CCDC24, MICAL2, LRP5, PSMB5, HAVCR1, WDTC1, STAC2, ASCC2, RAB23, COL5A1, TAF1B, MYLK4, CAPN15, GOLPH3, SUN2, IFT38, SRPK2, RTCA, GABPB2, ACTA2, JAK2, EPSTI1, UBR5, PPP1R3D, ESR2, MDK, HHLA1, ANAPC15, PFKFB2, IL2RB, PEX5L, LGALS1, COBLL1, GSG1, VPS29, ELL2, KLF10, NMRK1, EMC1, SNAPIN, GTPBP10, INO80D, PINK1, PIM2, TESK1, INO80C, SLC50A1, TAF1C, GPR3, GAPDH, THUMPD2, SELENON, CNTNAP1, KRT1, IQCC, PALB2, CHPF, IL6ST, KIF21A, SYT17, MEGF9, LPCAT3, ID3, CRYGN, ZNF835, CSNK1A1, USP15, KLHL24, APOL2, GFOD2, MGP, ZC3H13, SDS, CATSPER3, CHMP2A, SNRPD2, ENG, ARB2A, SP4, SBF1, RPS12, FOXP4, HERPUD2, MOB4

Column: pcbi.1009459.s010.csv--Unnamed_42
Caption: **S4 Table**  The DICE Clusters.The gene clusters derived from the DICE dataset created by the GECO metric.(CSV)  Click here for additional data file
Genes (90): MYB, ACCS, TDRKH, ZMIZ1, COX7A2L, GBE1, TTLL1, SMUG1, NCOA3, DOCK2, LRP8, DHDH, ACSBG1, MRPS26, MCM9, ZC3HAV1L, TRMU, MPZ, DPEP3, SPIRE1, ASCC1, GPN2, SAMSN1, ERICH1, THBS1, SLC25A34, DOK4, NSD2, KCTD17, RIPOR2, P2RX5, NDUFA9, BET1, COX6A1, MLC1, GPR65, SAXO6, GFUS, FXR2, TM9SF1, CREB3, IGFBP3, LONRF2, ASB3, PLGRKT, FKBP14, PPM1F, PLEKHA3, GAB1, CPE, MOSPD3, CCNY, MRPS5, NUFIP1, USP34, UBE2I, SGPP2, KCNJ13, UBAC2, QSOX1, ITM2B, ZNF557, CYP2E1, CSF2RB, TBC1D20, COMMD2, CELSR2, KDSR, ZMYM4, PDZD9, RASGRF2, GUCA1B, UBE2M, COL6A1, PLEKHB2, TEX29, FAM120B, TBCCD1, FBXL16, CHTOP, MED18, TSNAXIP1, NUP42, DUSP19, ARF3, INTS10, BHLHE40, NEGR1, PNISR, ALDH4A1

Column: pcbi.1009459.s010.csv--Unnamed_43
Caption: **S4 Table**  The DICE Clusters.The gene clusters derived from the DICE dataset created by the GECO metric.(CSV)  Click here for additional data file
Genes (90): LRRC41, MTRFR, LGALSL, RCOR3, ATP13A2, EMC4, CPA5, CPSF3, PPP1R9B, CUL9, EXOC8, GABPB1, HDAC10, HARS2, GALNT7, SUMO1, RER1, NKTR, CBX7, TMEM169, SLCO4A1, CCSER2, AGTPBP1, LILRB1, DHODH, TRAK2, RO60, NFKBIB, FOXM1, DUS4L, SKP1, DCTN6, XCL2, P2RX4, FAAH, EEIG2, ABCG1, KANSL2, ACTR3, ARID5B, ABHD4, CD274, INHBE, DSCC1, RPS16, USP24, ANK3, KCNMB4, GRK3, TAF5L, ABCC5, IGFBP4, HADHB, SLC47A1, SLC35B2, GFPT2, ACKR3, DAGLB, KDM5C, MYO1B, PYGL, GPLD1, HS2ST1, FAM193A, KRT23, NEDD9, SLC2A11, CLPTM1, TPPP, BOLA3, DROSHA, C2CD5, LCK, NBPF3, ATE1, CHMP1A, ABCA2, RFTN1, NEIL3, TMTC4, CGN, OSTF1, HPX, ZNF416, CALY, UNC45B, FGGY, PRPF6, PLOD3, MYBPC2

Column: pcbi.1009459.s010.csv--Unnamed_44
Caption: **S4 Table**  The DICE Clusters.The gene clusters derived from the DICE dataset created by the GECO metric.(CSV)  Click here for additional data file
Genes (90): NMNAT1, PRDM8, ZNF362, CERT1, ARHGAP32, NDRG4, DERL1, NASP, AK6, SEL1L3, TRAT1, SLC38A6, NCSTN, IKZF3, SRP14, ARPP19, FAF2, SOX13, PMP22, NDUFA2, RNF167, CDCP1, SPCS2, STRN, CREB1, PCIF1, COL24A1, KIAA0930, GPR61, PIGK, CAPZA1, DTD1, ATP6V0E1, TUBG1, HAVCR2, RAB14, ARL6IP5, NSMCE4A, NIT1, ELK1, TMEM106B, POMT1, ADGRE5, ZNHIT1, RAD23B, LILRA1, TAB1, FAM167B, HDAC5, UGGT1, NOL9, DAD1, ZNF219, SLC27A3, GZMH, CNTRL, SLC12A6, GDF7, LIG1, LDAH, STK35, MBOAT7, GMEB2, MANBAL, CEP70, HHLA2, CSPP1, PPP1R1A, ZFP36L2, RNF141, CLNK, STN1, CEP72, SLC5A11, SCCPDH, EDAR, URI1, MATN2, STAG1, HK2, CEP164, GOLM1, KANSL3, CASQ1, DOT1L, KBTBD7, PAPLN, PPP1R37, ACAD10, MRPS25

Column: pcbi.1009459.s010.csv--Unnamed_45
Caption: **S4 Table**  The DICE Clusters.The gene clusters derived from the DICE dataset created by the GECO metric.(CSV)  Click here for additional data file
Genes (90): RAD50, WDR74, GPAT4, IQSEC1, RAPGEF1, PIKFYVE, NCAPG, USP1, FASTKD3, PSMD7, LMO7, CREB3L4, AHCY, TMEM74B, IL10RA, TUBA4A, MTHFR, MAP3K21, IGSF11, MRGPRD, PRKCI, ZSCAN9, MAP7, TIGD7, TPD52L2, GTF3C2, PARD6A, THAP1, TRAF7, DPCD, ANKRD33B, MTUS2, NUDT7, VPS4B, TAOK3, H2AC21, PTPN22, JAK3, MYL12B, RMDN3, DAZL, SHC1, SLC35G3, SDF2, SLC16A7, EMC2, OASL, WDR13, OGFOD2, JAML, RLIM, PIERCE1, RPL24, EDRF1, RNF112, STOM, PLEKHJ1, SASS6, SLC2A9, ZNF430, TBCE, TCIRG1, FMOD, INVS, GZMB, UFC1, PAN2, MRM2, SEH1L, NAGLU, WIPF1, HDLBP, FKTN, UPK3A, RAD51AP1, PMM1, UCHL3, SSBP1, FAM32A, FCGR3B, YLPM1, NCOR1, TRMT1, AIG1, MAP2K6, ERGIC1, PLXNA3, DEDD, ID1, MCOLN2

Column: pcbi.1009459.s010.csv--Unnamed_46
Caption: **S4 Table**  The DICE Clusters.The gene clusters derived from the DICE dataset created by the GECO metric.(CSV)  Click here for additional data file
Genes (90): TRIM47, ERMAP, B4GALT3, HPS1, MPP3, GNA13, CMPK1, PCYOX1, PROCR, TMPRSS3, FXR1, C17orf75, TGFB3, COPS7A, CHIC2, EFNA3, TSGA10, YARS1, PRDM2, RUBCN, SIPA1L2, ADM2, NHERF1, DNAJC14, SLC5A5, ENTREP1, GMNN, USP10, SF3A2, MAPK8, BST1, CHODL, CRTC2, GSS, BCL2L12, IL36A, SCGB3A1, SLFN5, ZSWIM3, RFC3, GCNT2, LMF1, GTF2H2, EPHX3, BIRC6, TES, UBE2B, NEK3, RFX1, NLN, RPA3, ZC2HC1C, ATAD2B, TYW3, CTSZ, RRP36, CAPN3, CD63, TENT4B, REEP6, BMERB1, ZGRF1, DNAJA1, PLK2, SVBP, SLC44A2, STAT4, CDC42EP1, GSTM3, POLR1F, TMEM108, TOB1, INTS7, CD226, ZBTB40, GPX4, CAVIN1, ACAP2, FANCE, RASSF8, TBL1X, LACTB2, CCDC22, SPTLC2, PPOX, KLF9, GRPEL2, TIMM44, DDX59, DUSP16

Column: pcbi.1009459.s010.csv--Unnamed_47
Caption: **S4 Table**  The DICE Clusters.The gene clusters derived from the DICE dataset created by the GECO metric.(CSV)  Click here for additional data file
Genes (90): SNX4, AGBL3, ORMDL2, RPL36AL, CD81, EPGN, SPPL3, NDUFB3, H2BC21, RGL1, SEPSECS, NINL, RCN2, GTPBP3, EARS2, NRDE2, SFXN3, FSIP1, TXLNG, OCIAD1, ELP3, RASSF2, ATG12, RUSC1, SGTA, TEX38, MDGA1, AHCYL1, BLNK, PALS2, CLPB, SLC52A1, PCSK4, TSPO2, PPBP, NEDD8, RASA4, EFNB2, DAP, HCK, VIPR1, NAA10, SPINT2, FBXW2, GABRR2, ZNF410, FBXO10, HS6ST1, ZYG11B, CIAO3, KLHL12, ALDH6A1, LCP1, C1orf52, SLF2, TTK, GSDMA, SDE2, MRPL4, IFI44, PIP5KL1, ANKRD22, FYTTD1, SYCP3, SSBP3, ANKRD16, MS4A6A, INPP4B, RDX, VGLL4, ABITRAM, ENY2, PSMC2, EBI3, PSMD4, HEMGN, ZDHHC4, BECN1, HMGN3, NUTF2, ATPSCKMT, RRAS2, PHF14, MOB3C, CDC25B, FHOD1, TST, NUF2, OS9, MED20

Column: pcbi.1009459.s010.csv--Unnamed_48
Caption: **S4 Table**  The DICE Clusters.The gene clusters derived from the DICE dataset created by the GECO metric.(CSV)  Click here for additional data file
Genes (90): SQOR, CLTA, CADM1, BTN2A1, TMEM18, PLAGL2, PAGE5, MED8, ATP5F1A, NHSL3, ZSCAN29, RAB25, HAGHL, EEF1B2, SLC39A7, ALDH1B1, OR1F1, CCDC34, AIF1L, SLC2A8, PPP6C, PHACTR1, SERP1, MOB1A, ZNF384, SLC35E2B, NSUN5, BPHL, DNAJA3, PSMA5, PGPEP1, OGG1, GNG5, PROX2, ENTREP3, USP44, LEF1, BBOF1, SLC20A1, OTULINL, LMBR1, GPD1, SYCP2L, RAB5IF, CCDC77, RCBTB2, LMNB1, AKAP7, MAD2L1BP, CUEDC2, SLC44A3, CD8A, LIPH, PIP4K2A, YIF1B, NUP93, CDC37, ANTXR2, ZNF862, YIPF3, SEPTIN7, SIRPB1, MED22, CORO1A, PAFAH2, IFT43, MLANA, STS, DSP, PIK3CG, ZNF326, LIN7A, TMEM245, RAVER2, SLC25A38, DCUN1D4, COQ6, PRUNE1, OGFOD1, ATP6V1F, KLB, NMT1, PPP6R3, PHACTR2, YPEL5, MXI1, CCDC30, NUDT5, SNTA1, C19orf53

Column: pcbi.1009459.s010.csv--Unnamed_49
Caption: **S4 Table**  The DICE Clusters.The gene clusters derived from the DICE dataset created by the GECO metric.(CSV)  Click here for additional data file
Genes (89): CEMIP2, LDLRAD4, FBXL8, TMEM267, GPBP1L1, ARMC2, EXTL2, ARRB1, WNT5B, PGCKA1, PRRC2B, ZKSCAN1, XKR8, TTC31, ARL3, TUBA1B, IL22, POLM, SLC27A1, CST3, DNAJC15, CREBZF, KDM3B, SLC25A2, S100A13, KMT5B, SLC41A3, AGTRAP, FAM199X, DDX6, TNFSF9, KANK1, RBM18, PFN1, NIPSNAP2, SNX3, FLNB, TARS2, HOXB3, CREBL2, CD3D, DDX46, RPL39L, PREB, ELF1, PRKX, EDA, BUD13, NPRL2, SLC7A5, EVI2A, LRRC61, RHBDL1, NOP14, MED26, SPATA9, CYP17A1, PARP8, TLR8, CECR2, GNAI2, CDC37L1, SERF2, ITGA10, NOMO1, MTPN, FYCO1, NEXN, NUDT8, NME3, MTRF1, CELA1, AOAH, EFHD1, SERPINF2, TSSK3, UBASH3B, CENPA, KIF5A, SALL4, SLC35F5, MIER2, TAFAZZIN, TSPAN3, PAQR6, LYPLA1, RORC, NEK9, EXOC4

Column: pcbi.1009459.s010.csv--Unnamed_50
Caption: **S4 Table**  The DICE Clusters.The gene clusters derived from the DICE dataset created by the GECO metric.(CSV)  Click here for additional data file
Genes (90): ACE, MYOT, IL21R, TMEM131L, ACVR1, CUL4A, RRM1, OR1Q1, RNF20, MRPL9, FBXO3, TMEM163, NEIL1, MAPK3, TM6SF1, HOXA1, PECR, ALG5, SERAC1, RABGEF1, DERL3, SEMA6C, RECK, ACTR1A, MYL9, TRPM4, ZBTB1, ZNF281, BNIPL, DNAL1, SCUBE3, MNMIP1, CALU, TP53TG5, OMA1, TEX2, XAF1, PAOX, RNF170, C11orf58, GPR153, CLIC6, RPL19, METTL2A, ANAPC11, PMF1, EMC3, NPIPB3, DNTTIP1, LSM10, SYCP1, TRIM38, PTGR2, TANK, PCNX2, ZNF773, TMEM218, PRSS12, RPL22, CYB5D2, TIPRL, LSM5, PRKCG, GRIK1, SNX17, ALDH2, ZAP70, CARF, HACL2, PPP3CC, GCDH, RP2, DDX50, ETFA, MTERF2, GLCE, STAM2, CDC20, LIF, TMEM181, CDKN1B, EFCAB14, ARFIP2, MPG, IDE, DGCR8, KNOP1, KIAA0825, SNRNP70, SMARCD2

Column: pcbi.1009459.s010.csv--Unnamed_51
Caption: **S4 Table**  The DICE Clusters.The gene clusters derived from the DICE dataset created by the GECO metric.(CSV)  Click here for additional data file
Genes (90): CENPF, USP22, CYP4F12, SLC25A6, DNAJC4, MTMR6, TICAM1, LRP3, ZNF787, DOK1, SLC10A7, ZNF516, RAB33B, TRMT1L, GDPD3, TACO1, MRPL32, SMC3, GID4, PTPRA, CLEC4A, DDX49, ZNF639, ENPP2, PDHX, APMAP, RCSD1, SLC45A1, DDX18, FBL, MCTP2, ABHD3, TDRD9, PPP2R2B, NAGPA, RBM23, CDK2, CCDC28B, CNOT2, ABHD2, TBX6, S100B, DNAJC6, CXCR4, SLC4A10, COX17, PIAS4, ATF4, VSTM4, CHRNA5, PIP4P2, USHBP1, CGAS, ELMOD3, TIMP1, IL2RG, TMEM156, ANAPC13, GPR107, ZNF208, TMEM50A, STRIP2, ZNF776, MYSM1, FIG4, SUPT7L, TAS2R10, METTL18, PHF19, GLTP, UBN1, ITGA4, PYCR3, HSPG2, STX2, PEA15, MMRN1, HERC5, SLAMF8, LIN7B, SLC35E2B, SCLY, P4HA1, SEM1, UBTF, NME7, POGZ, ARL1, GLOD4, HOXA2

Column: pcbi.1009459.s010.csv--Unnamed_52
Caption: **S4 Table**  The DICE Clusters.The gene clusters derived from the DICE dataset created by the GECO metric.(CSV)  Click here for additional data file
Genes (90): CENPT, NMI, CENPE, KCTD1, SYNJ1, OXA1L, UGGT2, FANCL, WASHC3, USP42, CPSF6, ASPHD2, MINDY1, BRSK1, CCDC18, ZNF236, GLB1L2, SLC9A5, MCF2, CCDC92, ZNF256, PIK3CA, GLMN, TMEM171, CHD6, SLC18A2, TM2D1, RBBP6, TFEB, SLC26A8, EVA1B, CLMB, SEC11C, C1orf56, ARHGEF18, SH3RF3, DUSP23, YJU2, SSU72, HMGN2, TSTD1, HELLS, F12, IL11RA, PEX6, RIBC2, SRP68, ETFBKMT, ITPR2, PHC1, CIB3, TSC2, EHD1, CUL2, HS1BP3, TNFSF13B, STK16, TAPBPL, EXOSC3, TDP2, SIMC1, TMED8, POGK, GHRL, FAAP20, MTNAP1, ZDHHC11, IQGAP1, CYGB, TAS1R1, CRLS1, NDUFA5, ARMC6, MTR, FAM117B, RNF2, SELENOS, ZNF211, FZD5, PRPF40B, PHF20L1, RELB, TPBG, MAP1LC3B, PTP4A2, PPP1R17, CWC15, NIPA2, GPAM, OPTN

Column: pcbi.1009459.s010.csv--Unnamed_53
Caption: **S4 Table**  The DICE Clusters.The gene clusters derived from the DICE dataset created by the GECO metric.(CSV)  Click here for additional data file
Genes (90): CD96, PPP1R13L, SWSAP1, SPATS2, IGF1R, IER2, ATXN7L2, NT5C3A, COL10A1, TRIM37, MIEN1, TMEM91, AGAP1, MTIF3, TOR3A, GNAQ, ATAD3C, KCNJ15, TTC21B, PHF1, GGACT, TRIM35, GOLT1B, POLG, MMP24, CTBS, ZNF660, TCL1A, PAPSS1, H2BC18, TRDMT1, MORN3, TMEM9, NDNF, DUSP4, VNN2, SMIM8, SIL1, PRSS35, ATP8B4, ANXA9, ESF1, VPS4A, HES1, FLAD1, UCK2, SELENOF, CUTC, PGF, ANTKMT, PYCARD, DLG4, COTL1, SPCS3, IL2RA, TXNDC17, TP53, TOX2, PRDM10, NDUFS5, CRIM1, ERF, POLR2I, TIMM50, RIC8B, ARF1, VAMP7, POMP, TMEM234, USP45, SLC25A28, CCDC174, AGL, AEBP1, F2RL1, SORD, CDH26, COLGALT1, ITM2C, DPH5, GATAD2B, DCPS, RFX8, SHANK1, SNED1, CDH23, MAP1A, DESI2, IFI27, FGF7

Column: pcbi.1009459.s010.csv--Unnamed_54
Caption: **S4 Table**  The DICE Clusters.The gene clusters derived from the DICE dataset created by the GECO metric.(CSV)  Click here for additional data file
Genes (89): MEFV, MAP3K7CL, GNB4, NCAPH, DDX56, DYNLRB1, FDPS, MXRA8, NRAS, NBPF20, NCAPG2, TRPM2, ARL8B, CTIF, NEURL1, WDR44, EIF2D, POLH, MRPL24, FRMPD3, IRF8, ATP6V1E1, RCAN3, IGSF8, METTL8, NSL1, NKD1, ADGRA3, CAMK2N1, C10orf88, GLYR1, ATP1B2, DPF2, KLC1, SLAMF9, ZKSCAN2, STX16, LRIG1, SBDS, B3GALNT2, XRRA1, ACSL3, ERICH4, FUBP3, HECA, UBAP1, OVOL3, STK11IP, MIDEAS, VEGFA, GYS1, HTN1, ZNF574, MTPAP, CCNL2, POLR3C, OCA2, CACTIN, ASXL1, GPR68, TRMT6, UBL3, AUTS2, ETV6, INTS2, SLC12A4, PITPNC1, GJC3, IL10, MAPKAP1, SSR1, SRSF6, PSEN2, RAB42, ACP1, NDUFS2, TMCO6, TRIM3, RTP4, CD40, TSPAN5, STUB1, CD33, TBC1D17, SLC35B3, FBXO15, ACOT13, ADAR, CEP85L

Column: pcbi.1009459.s010.csv--Unnamed_55
Caption: **S4 Table**  The DICE Clusters.The gene clusters derived from the DICE dataset created by the GECO metric.(CSV)  Click here for additional data file
Genes (89): IL36G, MEN1, TMEM167B, MND1, LRP12, PIEZO1, NIPA1, P2RX1, GJB2, MSANTD2, TFAM, COX7B, CNNM4, CCZ1, CIAO1, LY86, SLC1A5, PTH2R, RPS25, CRLF2, MCEE, LRRFIP1, STK40, GCSH, IK, MED31, EFR3A, ATP13A4, SMG9, SRSF12, INSIG2, BRAF, YJU2B, DNAI3, GPR155, ZFP14, STAT5B, OTUD3, PIH1D1, ARHGAP9, JADE3, NFIA, MYO1F, RMDN2, PPP1R18, DMAC2, PSMB4, PTX3, SRSF10, CTDSPL, ATG14, ISG20L2, VWDE, FCRL3, DEK, BLMH, PMVK, ULBP2, CHN1, UBE2Q1, CATSPER2, EMC7, VMA22, PSRC1, FAM229A, DNAJB11, ZNF496, KLF7, CPPED1, GLO1, PRP4K, THRA, EIF5A2, SELPLG, PSMB6, MRPL10, CILK1, SNX21, HGD, RSAD1, VSIG10, ZNF672, RAB3D, ACYP1, GCNT4, PMAIP1, PAIP2B, GIT2, TERF1

Column: pcbi.1009459.s010.csv--Unnamed_56
Caption: **S4 Table**  The DICE Clusters.The gene clusters derived from the DICE dataset created by the GECO metric.(CSV)  Click here for additional data file
Genes (89): RNF146, ERG28, SETD7, TBC1D32, ADAM12, AMFR, CADM4, MSN, MAZ, GALNT2, ABCD4, GDAP2, APLP1, NDUFS6, PCYT1A, PDIA4, CXCL3, PARP2, UQCRHL, UQCC2, VPS25, ABI3, ANKRD31, NT5C3B, PLS1, SLC25A44, IL36RN, PRDX3, TLE5, FSD1, SPRYD7, MDH2, RBM48, GNMT, YWHAQ, METTL25, CIMAP2, LMOD3, TMEM79, IFNAR1, LOXL1, NIBAN2, FBLN2, TERB2, SUPT6H, HBEGF, STX1A, CRBN, CD80, PRKAA1, PSPC1, COPS7B, RAP1B, HNRNPH2, RUBCNL, TOR1AIP1, PNRC2, SIRT5, ZBTB8A, GMPS, TRIM21, DCTN3, PDIK1L, ZDHHC11B, MFHAS1, PRPF31, LACTB, CYB561D2, UFSP2, EAPP, CCNG1, WDR19, TNNT3, AOPEP, PUS7, ULK1, HEMK1, ZBP1, KLHDC9, NRP2, DLK2, PPP2R2D, TMEM43, PTOV1, DISC1, RPS6KB1, ATG4C, CCN6, DSCAML1

Column: pcbi.1009459.s010.csv--Unnamed_57
Caption: **S4 Table**  The DICE Clusters.The gene clusters derived from the DICE dataset created by the GECO metric.(CSV)  Click here for additional data file
Genes (90): SH3TC1, FNBP4, JAK1, LPXN, SPDYA, CDIPT, ZFR2, IER3, DMXL2, DENND2C, TFPT, MED13, RAB33A, NDUFB9, FNDC5, DDI2, MAN2A1, SURF4, ABCC3, HNRNPC, IRAG2, VRK3, PLG, DNAJB9, ADCY9, OSR2, TRIM4, RARA, PDAP1, PTPA, IFFO2, ATXN10, VARS2, RPRM, UBE2G1, SUCLG1, HINT2, ZWINT, GGA2, TNNC1, MYO1A, LRRC27, FMN1, CCNI, NUMBL, CPED1, SFT2D2, DNAJB12, MAL2, PPWD1, SLC16A2, SLC37A1, SLC35G1, PYROXD2, BBS2, OARD1, NBPF19, ECM1, NRM, PER1, SLC7A3, ANKRD34A, GMEB1, FBXO45, L3HYPDH, COX4I1, STX6, CLTRN, ACVR2B, PTPRJ, ARL8A, PSMG2, STK36, SPARC, SACK1F, ZSCAN12, ERMARD, IL17C, AKAP9, RNASEH1, GALNT8, LZTFL1, KLK1, CRACR2A, BCL10, CEP112, RPL5, GRWD1, FIP1L1, TMEM41A

Column: pcbi.1009459.s010.csv--Unnamed_58
Caption: **S4 Table**  The DICE Clusters.The gene clusters derived from the DICE dataset created by the GECO metric.(CSV)  Click here for additional data file
Genes (86): ARMC7, KXD1, MYO7A, CD27, SFXN5, FUOM, SNX19, MYO1D, CCNB1, CASD1, UEVLD, ISG20, RASAL3, UNK, ZNF784, CHD4, H2AZ1, PMS2, SUPT16H, NDEL1, PLIN2, RBP5, NDUFS4, FAM194C, PHF10, FAHD2A, CXCR5, LIM2, ZNF157, TNPO2, SLC35G2, ROM1, ENDOD1, GPC3, PTBP3, CTNNBL1, KIT, ARHGEF3, KLHL35, OGT, KGD4, SUCLA2, IRGQ, TRAPPC13, NEFL, TJP3, TMEM176B, NONO, OMG, CTRC, SC5D, EIF2S3, GSDMD, PIP5K1A, IFI27L2, CAPNS1, RPS27, MIER1, ARMCX5, CAMSAP1, DHRS3, FAM20A, ZSCAN21, SON, PRLR, RXFP4, PARD6G, UBXN10, FDX1, CIT, ARHGEF9, CORO2B, EBPL, CA2, LOX, PLAGL1, EIF4H, KDM3A, CLOCK, AMN, CZIB, CCDC142, GOSR1, CEP170, LYLDT1, HDAC11

Column: pcbi.1009459.s010.csv--Unnamed_59
Caption: **S4 Table**  The DICE Clusters.The gene clusters derived from the DICE dataset created by the GECO metric.(CSV)  Click here for additional data file
Genes (86): INPP1, MIGA1, TTBK2, TARBP2, ACVR1C, IL23R, DRAXIN, ECH1, DHX15, KDELR2, RBM39, TCHP, ARLN, WDR11, CNOT6, NKIRAS2, UBE4A, FERMT3, COX6B1, RAB9B, TMEM45B, SLC35D2, ZC4H2, ARHGAP26, UBQLN1, TGFBRAP1, TOX4, PLCXD1, SEC24D, CNDP2, MIF4GD, CNDP1, UNC119, ATP6V1C2, ERAP1, TATDN1, RRAD, MBD4, NKG7, IKZF4, RHOQ, WSB2, THADA, EEF1AKMT1, ATP13A1, SERPINI2, ARR3, NAB1, LSM8, PSMD3, MTX1, RPS19, RBBP4, NAPG, PRKD2, ZNF230, CD28, TRAFD1, MTURN, RND1, RNF168, C19orf12, KTI12, CLMP, STK3, SPTBN1, PRMT7, MDN1, CHMP7, MICU1, UBAP2L, SDSL, NPHP3, MRRF, CKAP2L, GRSF1, NKX3-1, BRPF1, PDIA3, CRHR2, FCER2, PDLIM2, FBLIM1, PIGA, MAP1B, CCDC42

Column: pcbi.1009459.s010.csv--Unnamed_60
Caption: **S4 Table**  The DICE Clusters.The gene clusters derived from the DICE dataset created by the GECO metric.(CSV)  Click here for additional data file
Genes (86): SYVN1, ARMH3, UXS1, CCDC144A, CD79A, KANSL1L, RTKN2, ZNF761, MACO1, SAYSD1, ADCY7, H3-3B, NEK4, MRFAP1, ERCC2, HENMT1, UTRN, TMEM60, RPAIN, PARD6B, SNRPA1, TCEAL4, HJURP, RSAD2, DYNC2I1, NT5C, TRIM23, B3GALNT1, SPART, NIT2, BRD7, PEX19, PPP4C, UBC, TBC1D7, PLEKHA7, ESM1, MINDY2, GAS2, SHISAL2A, ASAH1, IRF2BP2, CPAP, SEC13, HAX1, HNRNPUL1, SLC38A1, DCAF7, ETFB, EDF1, MPP7, TBC1D12, NT5E, NRXN2, MDC1, NOP53, FHIP1A, AURKAIP1, LYSMD1, IFTAP, SPNS3, OGFRL1, WDR31, KAT5, CHCHD2, BAG3, CERS5, KLHDC10, HECW2, DYRK2, AAK1, B3GALT2, MDM2, INO80B, COXFA4L3, PRR15L, SUMO4, OSBP, POPDC2, ARCN1, PCED1A, ACVRL1, RPA1, SAP18, ECHS1, ADAMTS17

Column: pcbi.1009459.s010.csv--Unnamed_61
Caption: **S4 Table**  The DICE Clusters.The gene clusters derived from the DICE dataset created by the GECO metric.(CSV)  Click here for additional data file
Genes (86): ALDOA, SMAD3, VEGFB, SIGLEC6, ATF5, VPS72, RBMXL1, SNX6, KBTBD4, COG5, AVIL, SKIL, SGO1, PARD3, IL21, GALR2, LGALS8, EEF2KMT, ZBTB37, PAIP2, TPM1, PKN1, MAGEH1, BABAM1, RAB5C, SCYL2, TPM4, XRN1, TAS2R5, C1QTNF12, EVPL, FAXDC2, PTPN13, STEAP3, EXOC2, ZC3H10, CREM, UBB, TLR3, STYXL1, MS4A4A, KCNC4, MTX2, LTAP1, CDYL, VPS13C, COXFA4L2, OSER1, MR1, RITA1, PON2, TMEM165, DMPK, RPL23, HAPLN3, CNKSR2, ATMIN, CAND1, DAPL1, DVL1, BCAT2, SNF8, CPNE2, ARHGAP18, SLF1, CENPU, FCRLB, CAMK2D, BIRC2, ME3, FBXL13, IER3IP1, PDE6B, NECTIN3, GPS2, FAM124B, IFIT5, ARL6, DENND3, EIF3B, RAB11FIP5, PPFIBP2, SLAMF6, LGI4, INSL6, PSD4

Column: pcbi.1009459.s010.csv--Unnamed_62
Caption: **S4 Table**  The DICE Clusters.The gene clusters derived from the DICE dataset created by the GECO metric.(CSV)  Click here for additional data file
Genes (86): WNT7A, DDX60, HYCC1, SPRY3, AKR1C2, SUDS3, WNT10A, TACC1, CYTH2, FAM209A, SEC22B, FAM178B, MRPS2, BRD4, ZNF541, MED25, RBM15, UBALD1, ZNG1E, RGS10, MYH10, SNX8, TMED10, ACVR1B, CD70, RAB34, ZNG1B, NEU3, KLHL34, EML2, MYH11, SIPA1L3, SOX15, IMPA2, ACKR4, FOXO1, RTN4IP1, PROCA1, LRRC17, TERF2IP, UXT, LETM2, MLF1, LENG1, EIF1AD, TMED7, CAST, ITK, ARMC9, CCDC12, TMPO, LANCL1, ZNF337, PYGO2, DCAF17, VIPR2, GIT1, SIGLEC5, TP53I3, SLC26A5, TBC1D5, SOAT2, TRIR, DCBLD1, BTG1, DENND2D, ANKRD52, LRRCC1, NUP62CL, ZBTB43, HIVEP1, CDK2AP1, RNPC3, FANCI, CCDC159, GTF2E1, JAZF1, KMT2A, PPP4R1, MAGOHB, ILF2, H2AC20, FRMD6, TIPARP, SYAP1, CDC73

Column: pcbi.1009459.s010.csv--Unnamed_63
Caption: **S4 Table**  The DICE Clusters.The gene clusters derived from the DICE dataset created by the GECO metric.(CSV)  Click here for additional data file
Genes (85): GBP5, AIMP2, ZNF16, CCT6B, ZMYM1, ARSG, CYRIB, TM2D2, PDE3B, HMGXB3, CXCL8, CCDC61, PRADC1, TAF4, LILRB5, YY1AP1, STK26, BLCAP, COX7C, L3MBTL4, ARL4A, SRPK1, ZBTB39, RMI2, RPL18A, IL17RE, IL1R2, RRAGA, DNAH11, RNF144A, PFKFB3, RBSN, TMEM263, COMMD9, KDM4D, BBS7, PRDM15, HIPK1, ZC3H12D, RAI1, NFXL1, GALNT10, ROBO1, DDX54, HCST, DNMT3A, SLC27A2, MAP9, SAT2, ODF2, TBC1D8B, FGFR1OP2, SFRP4, BIVM, PLD2, TOR1B, MXD4, HSPA1L, ABCF3, BAHD1, POLK, XPC, HDIP1, SIT1, CDC16, SCNM1, ARHGAP30, DYDC1, EDEM3, SPATA2L, EHBP1, DGCR6, DLGAP5, HSD17B12, DBP, UNC5CL, PTPN6, STK33, MREG, RFK, GSN, C1QTNF6, CCDC59, NSG1, NAA25

Column: pcbi.1009459.s010.csv--Unnamed_64
Caption: **S4 Table**  The DICE Clusters.The gene clusters derived from the DICE dataset created by the GECO metric.(CSV)  Click here for additional data file
Genes (84): CD164, USO1, PABPC3, MED13L, SQSTM1, PDE8B, ARPC2, MED6, TMBIM1, NUBPL, ISYNA1, TRIM22, ANKDD1B, SEPTIN11, CCDC146, STEAP1B, NAXE, MALSU1, GTF2H3, KCTD20, EPX, HSP90AB1, PPP6R1, EME1, TATDN2, POLD2, MAPKAPK2, KLHL17, EYA3, LSM3, C1orf50, GIMAP8, FBXO34, UBE2O, BCAS3, RBKS, DDX39A, FOS, PKD2, CKMT2, KIF5C, PREX1, TIGD6, ADCY3, ANKHD1, PYHIN1, ASGR1, EVA1C, NDUFB1, ZNF750, DSTYK, ID2, CDKN2D, GTF3C3, RAB3IP, WASHC2C, NAV2, MGME1, USP30, SLC15A3, PDK1, APOBEC2, DHX38, CBLB, TRIM33, CIB2, LGALS4, SF3B1, CAPS, PKMYT1, ROR2, CHN2, PLAA, NPAS2, MCU, GLI3, PGGHG, ITPRIP, TMEM71, EPS15L1, BTF3L4, GOLGA7B, VPS13B, DNPH1

Column: pcbi.1009459.s010.csv--Unnamed_65
Caption: **S4 Table**  The DICE Clusters.The gene clusters derived from the DICE dataset created by the GECO metric.(CSV)  Click here for additional data file
Genes (84): QPCT, DFFB, CLBA1, MRPL15, CRIPT, AP1S3, MTHFS, MPHOSPH6, LRFN1, KATNBL1, POC1B, IFNAR2, TXNRD2, PGLS, SLC25A35, WRAP53, USF2, DYRK1B, FADS1, IFI16, WNT10B, ANKEF1, SPTY2D1, AJUBA, GCK, SLC2A14, PDZD8, GSDME, AP2M1, MAN1A2, IGSF3, BAG2, ZMYM5, PPM1L, NIM1K, AVEN, NCKAP1L, SNX32, CACHD1, CNKSR1, DMTF1, SZT2, CEP15, EIF2B4, GDF11, CLP1, KLF12, DNPEP, RCN3, LSR, RP9, LIMK1, PPEF2, LRGUK, ST6GALNAC4, STX18, ZNF365, TTC9, NSMF, SCAP, TNFRSF19, GRPR, ORC4, PLEKHH2, NT5DC3, HSD11B1L, TOR1A, BLVRA, ZNF133, SNRPD3, MTERF4, MOB1B, DSEL, CHKA, TMEM69, TCTA, ELMO1, NETO2, RNF222, USPL1, WIPF2, EDEM1, VANGL1, AMN1

Column: pcbi.1009459.s010.csv--Unnamed_66
Caption: **S4 Table**  The DICE Clusters.The gene clusters derived from the DICE dataset created by the GECO metric.(CSV)  Click here for additional data file
Genes (84): SMIM12, HSF2BP, CCNH, APPL2, KLHL18, MBD1, ZNF618, GLMP, LRIG2, FHL2, AMPD3, ATP7B, DFFA, NECAB3, MCC, ZNF217, TOMM22, CCDC40, ABHD17A, TGFBR1, SOCS3, MB21D2, FPGS, ARHGAP22, ZHX2, SPR, ILDR2, IQGAP2, OLR1, RAP2C, GPALPP1, NTPCR, SAP30BP, ROCK2, SUGP1, PEAK1, ACTR1B, RPL27, AJAP1, PPM1H, ABHD13, TDRD12, FAM174A, EID2, GBA1, ATF2, CAAP1, CDHR3, VEZF1, CAMTA1, GGA3, RANBP6, ASCC3, SDCBP, NTAN1, TBL2, ILK, HPS6, UBAC1, ADAM15, PSMB7, CALML6, UBE2Z, TAF6, TSPAN13, PYCR2, FZR1, TSLIG2, ZNF768, BACH2, UBP1, CEP250, UBE2R2, SLC9D1, PCF11, GYG1, GALNT12, MGAT5, CEP162, NHLH1, GPATCH11, CD8B, TSPAN18, VPS33A

Column: pcbi.1009459.s010.csv--Unnamed_67
Caption: **S4 Table**  The DICE Clusters.The gene clusters derived from the DICE dataset created by the GECO metric.(CSV)  Click here for additional data file
Genes (84): SGPP1, PARP9, RARG, ACBD5, ACTN4, HTR6, SPATA31G1, AGFG2, USP6, AFG1L, TAF10, TIA1, ZC3H12A, ARIH2, PLCG1, GPATCH3, ENOSF1, TMEM8B, MMP24OS, JAM3, UBE2J2, ZNF341, B2M, TTLL5, TAFA2, MAPKAPK3, XCL1, TCAIM, PPHLN1, H4C8, ZFAND5, EPHB6, CDK5RAP2, IGFLR1, RPS6KC1, BMP6, IL20RB, ARV1, RACGAP1, DAND5, MIEF1, RNASEL, UBE2Q2, TMEM243, E2F8, EFCAB7, NCS1, CASP3, SMAD9, OR10A3, CCDC97, PTRHD1, VPS36, GALNT6, POMC, WLS, TMEM178A, PSMF1, PRL, LTBR, MEAK7, APC, LATS2, TYK2, RNASEH2B, ENDOV, PPFIA4, PITPNA, SPAG8, EXOSC10, SYCE2, SLC5A10, GORASP2, MX1, SH3KBP1, MRPS27, CCR4, CCNC, POMGNT2, RCAN2, PDLIM1, TP53BP2, LRPAP1, CTNNBIP1
